Paper: PMC11471619 (part 2 of 5)
Gene lists read by software from the paper's tables and supplementary files (Rummagene). Names were converted to human gene symbols, whatever the organism studied; row order is not kept.

Column: 41587_2023_2030_MOESM3_ESM.xlsx-Supp_Data_2_Site_ID_info-Unnamed_2
Genes (94): ABHD17B, ADAM10, AIG1, ALG3, ALG6, ATP2A2, AUP1, CAV1, CAV2, CD151, CD59, CDKAL1, CERS6, CKAP4, CLDN4, COMT, CTDNEP1, DAGLB, DHCR7, DNAJC25, EI24, ELOVL1, ELOVL5, ERGIC3, ERMP1, FHL2, HLA-C, HMOX2, HSDL1, ITGB5, LGALS1, LRRC59, M6PR, MYADM, PIP4P1, PIP4P2, PLP2, PLSCR1, PRAF2, PTRH2, REEP5, RHBDD3, RHOB, RPL14, RPL27A, RPL30, RPL34, RPL37A, SCARB1, SERINC1, SFT2D3, SLC1A5, SLC25A5, SLC30A1, SLC35B2, SLC38A2, SLC44A1, SLC5A6, SLC6A15, SLC7A1, SMIM11, SPINT2, SPRY4, SQLE, SRSF3, STX12, STX7, SUN1, SURF4, SYNGR2, TAP1, TAPBP, TAPT1, TFAM, THEM6, TLCD1, TM2D2, TMED1, TMEM161A, TMEM184C, TMEM33, TMT1B, TMX1, TMX2, TSPAN13, TSPAN14, TSPAN15, TSPAN6, VDAC2, VKORC1, VKORC1L1, XXYLT1, ZDHHC15, ZDHHC20

Column: 41587_2023_2030_MOESM3_ESM.xlsx-Supp_Data_2_Site_ID_info-Unnamed_8; 41587_2023_2030_MOESM3_ESM.xlsx-Supp_Data_2_Site_ID_info-Unnamed_42
Genes (55): ABHD17B, AIG1, ALG3, ALG6, ATP2A2, AUP1, CD151, CDKAL1, CERS6, CKAP4, COMT, CTDNEP1, DAGLB, EI24, ERGIC3, ERMP1, HSDL1, M6PR, PIP4P1, PLP2, PLSCR1, PRAF2, PTRH2, REEP5, RHBDD3, RPL27A, RPL34, SFT2D3, SLC1A5, SLC35B2, SLC38A2, SLC44A1, SLC7A1, SMIM11, SQLE, SRSF3, STEAP3, SURF4, TAP1, TAPT1, THEM6, TLCD1, TM2D2, TMED1, TMEM161A, TMEM184C, TMEM33, TMT1B, TMX1, TSPAN13, TSPAN14, TSPAN6, VDAC2, XXYLT1, ZDHHC20

Column: 41587_2023_2030_MOESM3_ESM.xlsx-Supp_Data_2_Site_ID_info-Unnamed_40
Genes (58): ABHD17B, AIG1, ALG3, ALG6, ATP2A2, AUP1, CD151, CDKAL1, CERS6, CKAP4, COMT, CTDNEP1, DAGLB, DNAJC25, EI24, ERGIC3, ERMP1, HSDL1, M6PR, PIP4P1, PLP2, PLSCR1, PRAF2, PTRH2, REEP5, RHBDD3, RPL27A, RPL34, RPL37A, SFT2D3, SLC1A5, SLC35B2, SLC38A2, SLC44A1, SLC6A15, SLC7A1, SMIM11, SQLE, SRSF3, STEAP3, SURF4, TAP1, TAPT1, THEM6, TLCD1, TM2D2, TMED1, TMEM161A, TMEM184C, TMEM33, TMT1B, TMX1, TSPAN13, TSPAN14, TSPAN6, VDAC2, XXYLT1, ZDHHC20

Column: 41587_2023_2030_MOESM3_ESM.xlsx-Supp_Data_2_Site_ID_info-Unnamed_123; 41587_2023_2030_MOESM3_ESM.xlsx-Supp_Data_2_Site_ID_info-Unnamed_230
Genes (50): ADAM10, ATP2A2, CAV1, CAV2, CD151, CD59, CKAP4, CLDN4, COMT, CTDNEP1, DAGLB, DHCR7, ELOVL1, ELOVL5, FHL2, HLA-C, HMOX2, ITGB5, LGALS1, LRRC59, M6PR, MYADM, PIP4P2, PLP2, PTRH2, RHOB, RPL14, RPL30, RPL37A, SCARB1, SERINC1, SLC25A5, SLC30A1, SLC35B2, SLC38A2, SLC5A6, SPINT2, SPRY4, STX12, STX7, SUN1, SYNGR2, TAP1, TAPBP, TFAM, TMEM33, TSPAN15, VKORC1, VKORC1L1, ZDHHC20

Column: 41587_2023_2030_MOESM3_ESM.xlsx-Supp_Data_2_Site_ID_info-Unnamed_197
Genes (47): ADAM10, ATP2A2, CAV1, CAV2, CD151, CD59, CKAP4, CLDN4, COMT, CTDNEP1, DAGLB, DHCR7, ELOVL1, ELOVL5, FHL2, HMOX2, ITGB5, LGALS1, LRRC59, M6PR, MYADM, PIP4P2, PLP2, PTRH2, RHOB, RPL14, RPL30, SCARB1, SERINC1, SLC30A1, SLC35B2, SLC38A2, SLC5A6, SPINT2, SPRY4, STX12, STX7, SUN1, SYNGR2, TAP1, TAPBP, TFAM, TMEM33, TSPAN15, VKORC1, VKORC1L1, ZDHHC20

Column: 41587_2023_2030_MOESM3_ESM.xlsx-Supp_Data_2_Site_ID_info-Unnamed_232; 41587_2023_2030_MOESM3_ESM.xlsx-Supp_Data_2_Site_ID_info-Unnamed_281; 41587_2023_2030_MOESM3_ESM.xlsx-Supp_Data_2_Site_ID_info-Unnamed_349
Genes (12): ATP2A2, CD151, CKAP4, COMT, PTRH2, RPL37A, SERINC1, SLC38A2, SQLE, STX12, TMX2, ZDHHC15

Column: 41587_2023_2030_MOESM3_ESM.xlsx-Supp_Data_2_Site_ID_info-Unnamed_317
Genes (11): ATP2A2, CD151, CKAP4, COMT, PTRH2, SERINC1, SLC38A2, SQLE, STX12, TMX2, ZDHHC15

Column: 41587_2023_2030_MOESM3_ESM.xlsx-Supp_Data_4__TREX_proteomics-Comments
Genes (59): ABCC4, ATP2A2, B4GAT1, BAIAP2L1, CADM1, CANX, CD276, CD81, CD9, CKAP4, CLCC1, CPD, CYB5B, DNAJC5, EFCAB14, GLG1, GLS, GPX8, IGF2R, LMAN2, LNPEP, LSR, MLEC, MTDH, NCAM1, NCSTN, NRP1, PTGFRN, PTRH2, SCAMP1, SCAMP3, SCARB1, SCARB2, SLC19A1, SLC1A5, SLC30A1, SLC35B2, SLC38A2, SLC3A2, SLC6A15, SNAP23, SNRPC, SORT1, STX7, STX8, TFRC, TM9SF4, TMCO1, TMEM181, TMX1, TMX2, TMX3, TMX4, TNFRSF10B, TSPAN14, TSPAN3, VAMP3, VAMP7, ZDHHC20

Column: 41587_2023_2030_MOESM3_ESM.xlsx-Supp_Data_4__TREX_proteomics-Unnamed_11; 41587_2023_2030_MOESM3_ESM.xlsx-Supp_Data_4__TREX_proteomics-Unnamed_48
Genes (1857): AAMP, AAR2, AARS1, AARS2, AASDHPPT, AASS, ABCB7, ABCC4, ABCD3, ABCE1, ABCF1, ABCF2, ABHD10, ABI1, ACAA1, ACAA2, ACACA, ACAD9, ACADM, ACADSB, ACADVL, ACAT1, ACAT2, ACBD3, ACIN1, ACLY, ACO2, ACOT13, ACOT7, ACOT9, ACOX1, ACP1, ACSL3, ACSL4, ACTG1, ACTL6A, ACTN1, ACTN4, ACTR10, ACTR1A, ACTR2, ACTR3, ADAR, ADD1, ADD3, ADH5, ADISSP, ADK, ADNP, ADRM1, ADSL, ADSS2, AFDN, AFG2B, AFG3L2, AGK, AGL, AGPS, AHCY, AHCYL1, AHNAK, AHSA1, AIFM1, AIMP1, AIMP2, AK2, AKAP1, AKR1A1, AKR1B1, AKR7A2, AKT2, ALDH18A1, ALDH1A2, ALDH1B1, ALDH2, ALDH3A2, ALDH5A1, ALDH7A1, ALDH9A1, ALDOA, AMPD2, ANAPC5, ANAPC7, ANKFY1, ANKHD1, ANP32A, ANP32B, ANP32E, ANXA11, ANXA5, ANXA6, AP1B1, AP1G1, AP1M1, AP2A1, AP2A2, AP2B1, AP2M1, AP3B1, AP3D1, AP3M1, APEH, APEX1, API5, APRT, AQR, ARCN1, ARF5, ARFGEF2, ARHGAP17, ARHGAP5, ARHGDIA, ARHGEF2, ARHGEF7, ARID1A, ARIH1, ARL1, ARL3, ARL6IP4, ARPC1B, ARPC2, ARPC3, ASCC2, ASCC3, ASH2L, ASNS, ASS1, ATAD1, ATAD3A, ATG7, ATIC, ATP1A1, ATP2A2, ATP2B1, ATP5F1A, ATP5F1B, ATP5F1C, ATP5MK, ATP5PB, ATP5PD, ATP5PO, ATP6V0D1, ATP6V1A, ATP6V1B2, ATP6V1C1, ATP6V1E1, ATP6V1H, ATXN10, ATXN2, ATXN2L, B4GAT1, BABAM2, BAG2, BAIAP2L1, BANF1, BAZ1A, BAZ1B, BCAP31, BCAT1, BCCIP, BCLAF1, BIRC6, BLMH, BLVRA, BLVRB, BMS1, BOP1, BPNT1, BPTF, BRAP, BRD2, BRD4, BRIX1, BROX, BTAF1, BUB3, BYSL, BZW1, BZW2, C1QBP, C1orf35, CACYBP, CAD, CADM1, CALR, CAMK2D, CAND1, CANX, CAP1, CAPN1, CAPN2, CAPNS1, CAPRIN1, CAPZA1, CAPZA2, CAPZB, CARM1, CARS1, CASK, CBR1, CBS, CBX3, CBX5, CCAR1, CCAR2, CCDC47, CCNB1, CCT2, CCT3, CCT4, CCT5, CCT6A, CCT7, CCT8, CD276, CD2AP, CD81, CD9, CDC123, CDC16, CDC23, CDC27, CDC37, CDC42, CDC42BPB, CDC5L, CDC73, CDK2, CDK4, CDK5, CDK5RAP3, CEBPZ, CELF1, CEP170, CERS2, CFAP20, CFL1, CFL2, CHD4, CHD8, CHERP, CHORDC1, CHUK, CIAPIN1, CIP2A, CISD1, CISD2, CKAP2, CKAP4, CKAP5, CKB, CLASP2, CLCC1, CLGN, CLIC1, CLIC4, CLNS1A, CLPB, CLTA, CLTB, CLTC, CLUH, CMBL, CMPK1, CMTR1, CNBP, CNDP2, CNN3, CNOT1, CNOT10, CNOT2, CNOT9, CNP, COASY, COLGALT1, COMT, COPA, COPB1, COPB2, COPE, COPG1, COPG2, COPS2, COPS3, COPS4, COPS5, COPS6, COPS7B, COPZ1, COQ8A, CORO1C, COTL1, CPD, CPNE1, CPNE3, CPOX, CPSF1, CPSF2, CPSF3, CPSF6, CPT2, CREBBP, CRKL, CRNKL1, CROT, CS, CSDE1, CSE1L, CSK, CSNK2A2, CSRP2, CSTB, CSTF2T, CSTF3, CTBP1, CTBP2, CTNNA1, CTNNB1, CTNNBL1, CTNND1, CTPS1, CTR9, CTTN, CUL1, CUL2, CUL3, CUL4B, CUL5, CWF19L1, CXADR, CYB5B, CYB5R3, CYC1, CYCS, CYFIP1, CYFIP2, CYP51A1, CYRIB, DAP3, DARS1, DARS2, DAZAP1, DBN1, DBNL, DBT, DCAF1, DCAF7, DCPH1, DCXR, DDB1, DDOST, DDX1, DDX10, DDX17, DDX18, DDX20, DDX21, DDX23, DDX24, DDX27, DDX39A, DDX39B, DDX3X, DDX41, DDX42, DDX46, DDX47, DDX5, DDX50, DDX52, DDX54, DDX56, DDX6, DEK, DENR, DERA, DFFA, DGCR8, DHCR24, DHFR, DHTKD1, DHX15, DHX16, DHX29, DHX30, DHX36, DHX37, DHX38, DHX8, DHX9, DIAPH1, DIAPH3, DIDO1, DIMT1, DIP2B, DIS3, DKC1, DLAT, DLD, DLGAP5, DLST, DNAAF5, DNAJA1, DNAJA2, DNAJA3, DNAJB1, DNAJC11, DNAJC2, DNAJC21, DNAJC5, DNAJC7, DNM1L, DNM2, DNMT1, DOCK7, DPH5, DPP3, DPYSL2, DPYSL3, DPYSL5, DRG1, DSC2, DSG2, DSP, DST, DSTN, DTYMK, DUT, DYNC1H1, DYNC1I2, DYNC1LI1, DYNC1LI2, DYNC2H1, DYNLL1, EAPP, EBNA1BP2, EBP, ECD, ECE1, ECH1, ECHDC1, ECHS1, ECI2, EDC3, EDC4, EEA1, EEF1B2, EEF1D, EEF1G, EEF2, EFCAB14, EFTUD2, EIF2A, EIF2AK2, EIF2B1, EIF2B3, EIF2B4, EIF2B5, EIF2D, EIF2S1, EIF2S2, EIF3A, EIF3B, EIF3D, EIF3E, EIF3F, EIF3G, EIF3H, EIF3I, EIF3J, EIF3K, EIF3L, EIF3M, EIF4A1, EIF4A2, EIF4A3, EIF4B, EIF4E, EIF4G1, EIF4G2, EIF4G3, EIF4H, EIF5, EIF5B, EIF6, ELAC2, ELAVL1, ELOA, ELOB, ELOC, ELP1, ELP3, EMC1, EMC2, EMD, EMG1, EML4, ENO1, ENPP4, EPB41, EPB41L2, EPB41L3, EPHX1, EPPK1, EPRS1, EPS15, ERAL1, ERH, ERLIN2, ERP29, ERP44, ESD, ESYT1, ETF1, ETFA, ETFB, ETFDH, EWSR1, EXOC2, EXOC4, EXOC5, EXOSC10, EXOSC2, EXOSC3, EXOSC9, EZR, FABP5, FAF2, FAM120A, FANCD2, FANCI, FARSA, FARSB, FASN, FASTKD2, FASTKD4, FASTKD5, FBL, FDFT1, FDPS, FEN1, FERMT2, FH, FHL1, FKBP3, FKBP4, FKBP8, FLII, FLNA, FLNB, FLOT1, FLOT2, FMR1, FNDC3A, FSCN1, FTH1, FTSJ3, FUBP1, FUBP3, FUS, FXR2, G3BP1, G6PD, GALK1, GANAB, GAPDH, GAPVD1, GART, GATAD2A, GATAD2B, GATD3, GBF1, GCLC, GCN1, GDI1, GDI2, GEMIN4, GEMIN5, GFM1, GFPT1, GGCT, GHITM, GIGYF2, GLDC, GLG1, GLMN, GLO1, GLOD4, GLRX3, GLS, GLUL, GLYR1, GMDS, GMFB, GMPS, GNAI2, GNAI3, GNAS, GNB1, GNB2, GNL2, GNL3, GNPAT, GNPDA1, GNPNAT1, GOLGA3, GOLGB1, GOPC, GOT1, GOT2, GPATCH8, GPD2, GPHN, GPI, GPKOW, GPS1, GPSM1, GPX8, GRB2, GRHPR, GRSF1, GSPT1, GSR, GSTM3, GSTO1, GSTP1, GTF2I, GTF3C1, GTF3C3, GTF3C4, GTF3C5, GTPBP1, GTPBP4, GYS1, H4C1, HACD3, HACL1, HADH, HADHA, HADHB, HARS1, HAT1, HAUS6, HBS1L, HCFC1, HDAC1, HDAC2, HDGF, HDHD5, HDLBP, HEATR1, HEATR3, HECTD1, HELLS, HERC2, HEXB, HIBADH, HIBCH, HINT1, HK1, HK2, HM13, HMGB2, HMGB3, HMGCS1, HMMR, HMOX2, HNRNPA0, HNRNPA2B1, HNRNPA3, HNRNPAB, HNRNPD, HNRNPDL, HNRNPF, HNRNPH1, HNRNPH2, HNRNPH3, HNRNPK, HNRNPL, HNRNPM, HNRNPR, HNRNPU, HNRNPUL1, HP1BP3, HPRT1, HSD17B10, HSD17B12, HSD17B4, HSDL2, HSP90AA1, HSP90AB1, HSP90B1, HSPA14, HSPA4, HSPA4L, HSPA5, HSPA8, HSPA9, HSPD1, HSPH1, HTATSF1, HUWE1, HYOU1, IARS1, IARS2, IDE, IDH1, IDH2, IDH3A, IDH3B, IDH3G, IDI1, IFIT5, IGF2BP1, IGF2BP3, IGF2R, IK, ILF2, ILF3, ILK, IMMT, IMPDH1, IMPDH2, INF2, INTS3, INTS7, IPO11, IPO4, IPO5, IPO7, IPO9, IQGAP1, IQGAP2, IRS4, ISOC1, ISYNA1, ITM2B, ITPA, ITPR3, IVD, JUP, KARS1, KDM1A, KDM3B, KHDRBS1, KHSRP, KIAA0319L, KIF11, KIF15, KIF20B, KIF23, KIF2A, KIF2C, KIF3A, KIF4A, KIF5B, KIFBP, KLC1, KLC2, KMT2A, KMT2D, KNTC1, KPNA2, KPNA3, KPNA4, KPNA6, KPNB1, KTN1, LAMTOR1, LAP3, LARP1, LARP4, LARP4B, LARP7, LARS1, LARS2, LAS1L, LBR, LCLAT1, LDHA, LDHB, LEMD3, LETM1, LIG3, LIMA1, LMAN2, LMF2, LMNB1, LNPEP, LONP1, LPCAT1, LRBA, LRPPRC, LRRC40, LRRC47, LRRC59, LRWD1, LSR, LTA4H, LTV1, LUC7L, LUC7L2, LUC7L3, LUZP1, LYAR, MACF1, MACROH2A1, MAGED2, MAK16, MAP1B, MAP2K1, MAP4, MAP7D1, MAPK1, MAPRE1, MAPRE2, MARCKS, MAT2A, MAT2B, MATR3, MAZ, MBD3, MCAT, MCCC1, MCCC2, MCM2, MCM3, MCM4, MCM5, MCM6, MCM7, MCMBP, MCTS1, MDC1, MDH1, MDH2, MDN1, ME1, ME2, MEPCE, MESD, METAP2, MFN2, MIA3, MIF, MIPEP, MKI67, MKLN1, MKRN2, MLEC, MMAB, MMUT, MON2, MPI, MRE11, MRI1, MRPL15, MRPL16, MRPL20, MRPL3, MRPL37, MRPL39, MRPL44, MRPL45, MRPS18B, MRPS2, MRPS25, MRPS27, MRPS30, MRPS31, MRPS35, MRPS5, MRPS7, MRPS9, MRTO4, MSH2, MSH3, MSH6, MSI2, MSN, MTA1, MTA2, MTAP, MTCH2, MTDH, MTHFD1, MTHFD1L, MTMR9, MTOR, MTPAP, MTPN, MTR, MTREX, MTX1, MYBBP1A, MYCBP2, MYG1, MYH10, MYH14, MYH9, MYL6, MYO1B, MYO1C, MYO1D, MYO5A, MYO6, NAA10, NAA15, NAA25, NAA50, NAE1, NAMPT, NANS, NAP1L1, NAP1L4, NAPA, NARS1, NASP, NAT10, NAT14, NAXE, NBN, NCAM1, NCAPD2, NCAPD3, NCAPG, NCAPG2, NCAPH, NCBP1, NCKAP1, NCSTN, NDC80, NDUFA10, NDUFA5, NDUFA9, NDUFS1, NDUFS2, NDUFS8, NDUFV1, NDUFV2, NEK9, NELFA, NELFB, NFXL1, NHLRC2, NIBAN2, NIFK, NIPBL, NKRF, NLE1, NLN, NMT1, NNT, NOB1, NOC2L, NOC3L, NOC4L, NOL10, NOL11, NOL6, NOL9, NOM1, NONO, NOP14, NOP2, NOP56, NOP58, NPEPPS, NPLOC4, NPM1, NPM3, NRDC, NRP1, NSA2, NSDHL, NSF, NSUN2, NSUN5, NT5C3A, NT5DC1, NT5DC2, NUCLEOLIN, NUDC, NUDCD2, NUDT12, NUDT21, NUDT5, NUF2, NUFIP2, NUMA1, NUP107, NUP133, NUP153, NUP155, NUP160, NUP188, NUP205, NUP210, NUP214, NUP37, NUP50, NUP62, NUP85, NUP88, NUP93, NUP98, NUTF2, NVL, NXF1, OAT, OCLN, OGA, OGDH, OGT, OLA1, OPA1, ORC4, ORC5, OSBP, OSBPL11, OSBPL8, OSBPL9, OTUB1, OXCT1, OXSR1, P4HA1, P4HB, PA2G4, PABPC1, PABPC4, PABPN1, PACSIN2, PAF1, PAFAH1B1, PAICS, PAK2, PAK4, PANK4, PAPOLA, PAPSS1, PARK7, PARN, PARP1, PAXBP1, PBK, PBRM1, PC, PCBP1, PCBP2, PCCA, PCCB, PCF11, PCM1, PCMT1, PCNA, PCNT, PDCD11, PDCD2L, PDCD4, PDCD6, PDCD6IP, PDE12, PDHA1, PDHB, PDIA3, PDIA4, PDIA6, PDLIM1, PDLIM5, PDS5A, PDS5B, PDXDC1, PDXK, PEBP1, PEG10, PELO, PELP1, PEPD, PES1, PFAS, PFDN2, PFDN5, PFKL, PFKM, PFKP, PFN1, PFN2, PGAM1, PGAM5, PGD, PGK1, PGLS, PGM1, PGM2, PGM3, PGRMC1, PHB1, PHF3, PHF5A, PHF6, PHGDH, PHKA1, PHPT1, PI4K2A, PIN4, PITPNA, PITPNB, PITRM1, PKM, PKN2, PLAA, PLCG1, PLEC, PLOD1, PLRG1, PLS3, PLXNB2, PMM2, PMPCA, PMPCB, PNN, PNO1, PNP, PNPT1, PODXL, POGZ, POLA1, POLA2, POLD1, POLDIP3, POLE, POLR1A, POLR1B, POLR1C, POLR2A, POLR2B, POLR2C, POLR3A, POLR3B, POLRMT, POR, PPA1, PPA2, PPAT, PPIA, PPIB, PPID, PPIF, PPIH, PPIL1, PPIL3, PPIL4, PPM1G, PPME1, PPP1CB, PPP1R10, PPP1R12A, PPP1R8, PPP2CA, PPP2R1A, PPP2R1B, PPP2R2A, PPP2R5C, PPP2R5D, PPP4C, PPP4R3A, PPP5C, PPP6C, PPP6R3, PPWD1, PRDX1, PRDX2, PRDX3, PRDX4, PRDX5, PRDX6, PREP, PRIM1, PRIM2, PRKAA1, PRKAB1, PRKAG1, PRKAR2A, PRKAR2B, PRKCI, PRKCSH, PRKDC, PRMT1, PRMT3, PRMT5, PRP4K, PRPF19, PRPF3, PRPF38B, PRPF4, PRPF40A, PRPF6, PRPF8, PRPS1, PRPS2, PRPSAP1, PRPSAP2, PRRC2A, PRRC2B, PRRC2C, PSAT1, PSIP1, PSMA1, PSMA2, PSMA3, PSMA4, PSMA5, PSMA6, PSMA7, PSMB1, PSMB3, PSMB5, PSMB6, PSMB7, PSMC1, PSMC2, PSMC3, PSMC4, PSMC5, PSMC6, PSMD1, PSMD10, PSMD11, PSMD12, PSMD13, PSMD14, PSMD2, PSMD3, PSMD4, PSMD6, PSMD7, PSMD8, PSMD9, PSME1, PSME2, PSME3, PSPC1, PSTPIP2, PTBP1, PTBP2, PTCD3, PTGES3, PTGFRN, PTK7, PTPA, PTPN1, PTPN11, PTPN23, PTRH2, PUF60, PUM1, PUM3, PUS1, PUS7, PWP1, PWP2, PYCR2, PYGB, PYGL, RAB10, RAB13, RAB18, RAB1A, RAB21, RAB2A, RAB35, RAB3GAP1, RAB3GAP2, RAB5A, RAB5C, RAB7A, RAB8A, RABGAP1, RABGGTB, RABL6, RAC1, RACGAP1, RACK1, RAD21, RAD23B, RAD50, RAE1, RALGAPA1, RAN, RANBP1, RANBP2, RANGAP1, RAP1B, RARS1, RAVER1, RBBP4, RBBP5, RBBP6, RBBP7, RBBP9, RBM12, RBM14, RBM15, RBM17, RBM22, RBM25, RBM26, RBM27, RBM28, RBM39, RBM8A, RBX1, RCC1, RCC2, RCL1, RDH11, RDX, RECQL, REEP5, REXO4, RFC1, RFC2, RFC3, RFC4, RFC5, RHOG, RHOT2, RIF1, RINT1, RIOK1, RIOK2, RNF20, RNF40, RNGTT, RNH1, RNPEP, RNPS1, RO60, ROCK2, RP2, RPA1, RPA2, RPAP3, RPL10, RPL10A, RPL11, RPL12, RPL13, RPL14, RPL15, RPL18, RPL18A, RPL19, RPL21, RPL22, RPL23, RPL23A, RPL24, RPL27A, RPL28, RPL29, RPL3, RPL30, RPL32, RPL34, RPL35A, RPL36, RPL37A, RPL38, RPL4, RPL5, RPL6, RPL7, RPL7A, RPL7L1, RPL8, RPL9, RPLP0, RPLP1, RPN1, RPN2, RPP30, RPRD2, RPS11, RPS12, RPS13, RPS14, RPS15A, RPS16, RPS17, RPS18, RPS19, RPS2, RPS20, RPS21, RPS23, RPS24, RPS25, RPS27, RPS27L, RPS28, RPS29, RPS3, RPS3A, RPS4X, RPS5, RPS6, RPS6KA3, RPS7, RPS8, RPS9, RPSA, RRBP1, RRM1, RRP1, RRP12, RRP1B, RRP7A, RSL1D1, RSRC2, RTCA, RTCB, RTF2, RTN3, RTRAF, RUVBL1, RUVBL2, SACM1L, SACS, SAE1, SAFB, SAFB2, SAMHD1, SAMM50, SAR1A, SARS2, SART3, SBDS, SBNO1, SCAF11, SCAMP1, SCAMP3, SCARB1, SCARB2, SCFD1, SCP2, SCRIB, SDAD1, SDC1, SDHA, SDHB, SEC13, SEC16A, SEC22B, SEC23A, SEC23B, SEC23IP, SEC24A, SEC24B, SEC24C, SEC31A, SEC61B, SEC62, SEC63, SEH1L, SEPHS1, SERBP1, SERPINB6, SERPINH1, SF1, SF3A1, SF3A2, SF3A3, SF3B1, SF3B2, SF3B3, SF3B4, SF3B5, SF3B6, SFPQ, SFSWAP, SFXN1, SGPL1, SH3GL1, SH3GLB1, SHMT2, SHTN1, SIN3A, SKA1, SKIC2, SKIC3, SKIC8, SKP1, SLC12A2, SLC16A1, SLC19A1, SLC1A5, SLC25A1, SLC25A10, SLC25A11, SLC25A13, SLC25A3, SLC25A4, SLC25A5, SLC25A6, SLC29A1, SLC30A1, SLC35B2, SLC38A2, SLC3A2, SLC6A15, SLCO4A1, SLK, SMARCA4, SMARCA5, SMARCAD1, SMARCC1, SMARCC2, SMARCD1, SMC1A, SMC2, SMC3, SMC4, SMCHD1, SMG8, SMNDC1, SMS, SMU1, SNAP23, SNAPC4, SND1, SNRNP200, SNRNP40, SNRNP70, SNRPA1, SNRPC, SNRPD2, SNU13, SNX12, SNX2, SNX6, SOAT1, SON, SORD, SORT1, SPAG9, SPCS2, SPCS3, SPTAN1, SPTBN1, SPTBN2, SPTLC1, SPTLC2, SREK1, SRI, SRM, SRP14, SRP54, SRP68, SRP72, SRPK1, SRPK2, SRPRA, SRPRB, SRRM1, SRRM2, SRRT, SRSF1, SRSF11, SRSF2, SRSF3, SRSF6, SRSF7, SRSF9, SSB, SSRP1, STAG2, STAT1, STAT3, STAU1, STIP1, STOML2, STRAP, STRBP, STRN3, STT3A, STUB1, STX18, STX7, STX8, STXBP3, SUCLA2, SUCLG1, SUGP2, SUGT1, SUMO1, SUPT16H, SUPT5H, SUPT6H, SUPV3L1, SURF4, SYMPK, SYNCRIP, TAGLN2, TALDO1, TARBP1, TARS1, TARS2, TBC1D15, TBCA, TBCB, TBCD, TBCE, TBL1XR1, TBL2, TBL3, TCAF1, TCEA1, TCERG1, TCOF1, TCP1, TECR, TES, TEX10, TFAM, TFIP11, TFRC, THOC1, THOC2, THOC3, THOC5, THOC6, THOP1, THRAP3, TIAL1, TIGAR, TIMELESS, TIMM44, TIMM50, TIPRL, TJP2, TKT, TLN1, TM9SF3, TM9SF4, TMCO1, TMED10, TMEM181, TMEM33, TMPO, TMTC3, TMX1, TMX2, TMX3, TMX4, TNFRSF10B, TNPO1, TNPO3, TOMM34, TOMM40, TOMM70, TOP1, TOP2A, TOP2B, TPI1, TPM3, TPP2, TPR, TPT1, TPX2, TRAF2, TRAP1, TRIM25, TRIM28, TRIO, TRIP12, TRIP13, TRMT1, TRMT10C, TRMT112, TRMT1L, TRMT2A, TRMT5, TRRAP, TRUB1, TSFM, TSLIG3A, TSLIG3B, TSN, TSPAN14, TSPAN3, TSR1, TTC1, TTC4, TTLL12, TUBA1A, TUBA1C, TUBB, TUBB2A, TUBB4A, TUBB4B, TUBB6, TUBGCP2, TUFM, TWF1, TXLNA, TXLNG, TXN, TXNDC12, TXNDC17, TXNDC5, TXNL1, TXNRD1, TXNRD2, TYMS, U2AF1, U2AF2, U2SURP, UACA, UAP1, UBA1, UBA2, UBA3, UBA6, UBAP2, UBAP2L, UBE2I, UBE2L3, UBE2M, UBE2N, UBE2O, UBR4, UBR5, UBXN7, UCHL1, UCHL5, UFD1, UFL1, UGDH, UHRF1, UMPS, UNC45A, UPF1, UPF3B, UQCRC1, UQCRC2, URB1, UROD, USO1, USP10, USP11, USP14, USP15, USP22, USP24, USP39, USP48, USP5, USP7, USP8, USP9X, UTP14A, UTP15, UTP20, UTP3, UTP4, UTP6, UTRN, VAMP3, VAMP7, VAPA, VAPB, VARS1, VARS2, VAT1, VBP1, VCL, VCP, VDAC1, VDAC2, VDAC3, VIM, VIRMA, VPS26A, VPS29, VPS35, VPS4B, VRK1, VTA1, WAPL, WARS1, WASF2, WDHD1, WDR1, WDR11, WDR12, WDR18, WDR26, WDR3, WDR33, WDR36, WDR43, WDR48, WDR5, WDR6, WDR70, WDR75, WDR77, WDR82, WNK1, WRNIP1, XAB2, XPNPEP1, XPO1, XPO5, XPO7, XPOT, XRCC1, XRCC5, XRCC6, XRN1, XRN2, YARS1, YARS2, YES1, YIPF5, YLPM1, YRDC, YTHDC2, YTHDF2, YWHAB, YWHAE, YWHAG, YWHAH, YWHAQ, YWHAZ, YY1, ZC3H13, ZC3H15, ZC3H4, ZC3HAV1, ZCCHC8, ZDHHC20, ZFR, ZFYVE16, ZMPSTE24, ZMYM2, ZMYM4, ZNF207, ZNF326, ZNF512, ZNF598, ZNF622, ZNF638, ZRANB2, ZW10, ZYX

Column: 41587_2023_2030_MOESM3_ESM.xlsx-Supp_Data_5__YnPal_KO-Summary
Genes (256): ACACA, ACAT1, ALDH7A1, ALDOA, ANXA6, AP1AR, ARL15, ARPC2, ATAD3A, ATIC, ATP5PB, ATXN2L, AUP1, B4GALT1, B4GAT1, BANF1, BCLAF1, BUB3, CA2, CANX, CAP1, CAPN2, CARS1, CBX1, CCAR1, CCAR2, CD151, CD276, CD63, CD81, CD9, CDC42, CHCHD3, CISD1, CKAP4, CLIC4, CLPB, CORO1C, CPD, CPSF3, CPT2, CSNK1G3, CUL1, CXADR, CYB5B, CYB5R3, CYC1, DARS1, DBN1, DEGS1, DHX30, DNAJA1, DNAJB1, DNAJC5, DNM2, DNMT1, DSC2, DSG2, DSP, DYNC1LI1, EBAG9, ECE1, EDC4, EEF1A2, EFR3A, EFTUD2, EIF2S1, EIF3G, EIF3K, EIF5, ERGIC3, FEN1, FH, FHL1, FIS1, FKBP10, FLOT1, FLOT2, GALNT1, GART, GFM1, GFPT1, GHITM, GLCE, GLG1, GNA11, GNA13, GOLGA7, GOLIM4, GOT1, GSR, GTF2F1, H1-0, H1-2, HMGCS1, HNRNPL, HSPH1, IARS2, IDH3A, IDI1, IGF2R, ILF3, IQGAP1, ISYNA1, JAM3, KHSRP, KIAA0319L, KIF11, KLC2, KPNA2, LAMTOR1, LCP1, LMNB1, LNPEP, LRRC47, LSM6, LSR, LUC7L2, LYN, MAGED2, MARCKS, MARCKSL1, METAP2, MLEC, MTDH, NAE1, NCAM1, NDUFS3, NELFB, NOSIP, NRAS, NUP107, NUP214, OXSR1, PA2G4, PACSIN2, PALM, PARP1, PCBP1, PCNA, PDLIM1, PDS5A, PFKL, PGD, PGM1, PGM2, PGP, PGRMC2, PI4K2A, PI4K2B, PIN1, PIP4P1, PITRM1, PLS3, PLSCR1, PNN, PPP1R12A, PPP2R5D, PPP3R1, PRMT1, PRPF19, PRPF4, PSMC1, PSMD11, PTGFRN, PTK7, PYCR2, PYGL, RAD23B, RAN, RAP2B, RAP2C, RBM26, RCC1, RNF20, RO60, RPA3, RPL27A, RPS13, RPS6KA3, RRAS2, RRBP1, RRM1, RTN4, SAMHD1, SCAMP1, SCAMP3, SCAMP4, SCARB1, SCARB2, SEC62, SERBP1, SERINC1, SERINC3, SERPINH1, SF1, SF3A2, SFXN1, SLC1A5, SLC30A1, SLC38A2, SLC39A10, SLC7A1, SLIRP, SMARCC1, SMARCE1, SMC2, SMC3, SNAP23, SNRPD1, SPRYD7, SRM, SRP54, SRPK1, SRSF4, STOM, STRAP, STT3A, STX12, STX4, STX6, STX7, STX8, SYT2, TCERG1, TFRC, TMEM115, TMEM59, TMEM63B, TMX1, TMX3, TOMM34, TOMM40, TOP2B, TPT1, TPX2, TRAPPC3, TRMT10C, TRMT1L, TSPAN3, TSPAN6, TTC4, TTYH3, TXN, UBA6, UBAP2, UPF1, VAMP3, VAMP7, VCL, VHL, VIM, VTA1, WDR1, YARS1, YLPM1
